Paper: PMC9666651 (part 3 of 6)
Gene lists read by software from the paper's tables and supplementary files (Rummagene). Names were converted to human gene symbols, whatever the organism studied; row order is not kept.

Column: 41598_2022_24147_MOESM9_ESM.xlsx-WT14__hFK3-GeneID; 41598_2022_24147_MOESM9_ESM.xlsx-WT14__hFK3-geneSymbol
Caption: fetal kidney development, as well as for quantifying inclusion levels in all transcriptomes (Tables S3–**S7**)  Supplementary Table S7
Genes (504): TSLIG2 ARSA DUSP18 PDCD6 QSOX1 ATP2A2 LUC7L3 CHPF2 OTUB1 MIEF1 SDK1 C11orf98 DNAJB2 METTL5 ACTG1 TSSC4 SYNM SPAG6 MRPL52 DLL3 PYCR1 GTPBP3 RPL31 ARFRP1 TULP3 TP53I3 DUSP22 ZNF135 AMT LARP1B UNC119 RPL17 LAT SRSF1 RPL28 USP20 HCFC1R1 CUTA MSH2 CCDC88A HES4 FIGNL1 ORC2 RABGGTA PHF6 RELA THUMPD1 PTPMT1 RAB29 ZBTB35 TRO AMACR MYADM EDEM2 ATG3 PRX UHRF1 CMTM4 AMBRA1 VAMP1 UBXN1 C1QTNF9B MTMR11 STYX EARS2 CD164 NIPSNAP3B GAA MCRIP1 ATXN2L GLG1 EEF1B2 SLC11A2 ULK2 C1QTNF6 HDAC8 POMGNT1 RND3 INTS6 PSMD11 CIAO2A RAB24 DHRS12 PRAME DERL3 KIF18B TRIM14 ATP5F1D BET1L PSMD13 LMNA RASSF7 NLRP2 SPIN2B DDIT3 TMEM41B SRSF10 TRMT112 SULT1A1 HNRNPLL MRPS21 TOR2A JUP PRSS23 TREX1 PCID2 TRIM5 RPL41 REC8 SLC41A3 NCDN MCM7 TRMT2B IL32 PLPPR3 INVS ZNF714 DNAJB12 SAMD8 NDUFS2 TMED4 AEBP2 GPX1 CCDC28B C2CD5 GALNT16 CCDC125 ID1 SALL2 EPM2A SYTL3 MFSD11 STX10 CCPG1 SF1 RABL2A CDCA8 RPL13 SMOX ZBTB7B BCAM CCNT2 FXYD5 SLC35F5 AVPR2 CDIN1 WDR89 IDH3G MICAL2 AKR1A1 DKC1 HUS1 AMZ2 STRADA DNAJC4 LRSAM1 PDHB EFS THYN1 PPIL2 NFKB2 MAPK11 CTNS HSH2D GPX8 MED22 KAT5 SCRN2 SLC35H1 KAT8 BRWD1 BORCS7 URM1 CXCL12 FAM3A PARG GCH1 BICD2 PML SH3GLB2 CRB3 TSNAXIP1 DIS3L2 TENT2 DMAP1 ZSWIM7 HMGN3 ENOSF1 RANBP6 TK2 CCDC107 FNBP1L ZNF747 NFKBIB NR2C2AP TAOK2 CSTF3 TDRP FRMD5 CANT1 UFM1 TMEM147 RECQL HLTF SLC33A1 MCL1 PLEKHG5 DCAF7 ALDH4A1 NAPA VPS28 STX4 SNX21 ZCCHC18 CELF2 EPHB2 ARHGEF4 PAQR6 POLR3H NXF1 APH1A SLC30A7 RBM19 EFEMP2 BIRC3 CIRBP ZKSCAN1 ATF3 ZNHIT6 ZNF282 PPP1CC PIANP MRPS12 PRRC1 PIN1 TBC1D20 TRIM13 ELOB PRKD2 TTC14 ZFAND2B ARMCX4 KDM2B SRSF2 NDUFB4 CDK17 HPN SLC25A3 MIER1 PTGES2 RNF103 CTPS1 TGOLN2 ZNF438 PSME1 BCKDK SLC66A1 SERF2 USP39 PDK1 LDAF1 RUFY1 FZD6 ZNF280B IL17RC P3H1 SS18L1 SKP1 COCH NOMO2 NAPB TMEM175 ADARB1 GSTK1 TTLL3 ATP5MC3 NOP14 CDK5RAP3 ACBD5 TMEM231 ZNF621 PTTG1 ZBTB21 CKAP2L ITPRIPL2 VCPKMT IP6K2 CBS TAF1C SPNS1 BAD MTF2 PTPRO ZNRD2 TNFRSF10B ARHGAP33 UBL7 AUP1 THEMIS2 SLC46A3 NEK1 SHISA5 DNPH1 CHAC1 UXT ULK3 ZBTB10 CIART RANGRF GMPR2 GCDH ADGRF3 C14orf93 NT5C3B ACAA1 OXLD1 NIPBL CCNG1 ERCC2 SPRTN LRTOMT PLK2 RPRD1A NSUN5 XBP1 CIAO2B SEPTIN3 ARL13B TCF3 OTUD5 SLC5A6 TNFSF13 DELE1 SLC10A3 PLIN2 NEIL2 SF3B1 NKIRAS2 PQBP1 NISCH C11orf24 ZWINT TTI2 GATAD1 PHPT1 DAZAP2 BAIAP2 NGDN PELP1 TMEM9 JKAMP NUDT16 DFFA WHR1 RTL8A GOSR2 BDNF VIPAS39 NFATC4 SLC25A1 U2AF1L4 MRPL30 MAST4 MEX3D PAK6 MOGS TP53 STIL PJA1 SEC14L1 FXYD3 MAP7D1 MAF EGR2 DNHD1 FN1 ARL6IP4 OGG1 CD24 STON2 TRAPPC11 MED8 TSEN34 KCNC4 PIP4K2C BCL2L11 NF2 NDUFA2 C18orf21 ABHD11 AGER EFHC1 NECAB3 TWF1 ACBD4 EIF6 TMEM138 CREBZF MDK RUSC1 FLAD1 THAP7 CPT1B FPGT RECQL5 NAP1L1 MED23 C5orf24 ARMCX6 MAP3K12 KCNK7 ST3GAL1 JRK SETD4 STX16 RELL2 TLCD5 ZFP36L1 GLYCTK EDRF1 CSTPP1 SMARCC2 NGRN ABL2 TRMT2A PDE4D NSD1 UBE2V1 PPCS SUMO1 QKI SLC39A7 JRKL CDKN1C RPRD2 TSTD1 METTL17 HOXA1 ZNF154 PIGO AP1G2 CIZ1 SKIL SIMC1 SNRNP27 HRAS ZNF248 CDCA4 PHF8 ATP5IF1 BTBD3 R3HCC1 VAMP4 ARHGDIA MRPL35 POLR1H AKAP8L WTAP OXSM PRRT2 C19orf12 VEPH1 ARFGAP1 TMEM205 PER3 CYP3A5 CLK1 C14orf132 DYRK1B MICA ELP5 GMPPB MRFAP1 THTPA DET1 MYEOV BCKDHB DCTN1 DDAH2 MYBBP1A GAREM2 HSDL1 HNRNPM HS3ST3B1 B9D1 HSPBP1 PPP2R2B ELMOD3 PDCD2 BSDC1 WRAP53 CTNNB1 PLCD1 TUBB CDC16 GNRH1 CDK2AP2 TYMP SRSF8 POFUT2 ATP6V0B ENG SETMAR COASY

Column: 41598_2022_24147_MOESM9_ESM.xlsx-WT37__hFK3-GeneID; 41598_2022_24147_MOESM9_ESM.xlsx-WT37__hFK3-geneSymbol
Caption: fetal kidney development, as well as for quantifying inclusion levels in all transcriptomes (Tables S3–**S7**)  Supplementary Table S7
Genes (495): AEBP2 STX16 ADARB1 ZFAND2B SLC35H1 SF1 BCKDHB THTPA MAP7D1 MEX3D DMAP1 DUSP22 DNAJB2 PLK2 RELA PTTG1 JUP MSTO1 ARMCX4 PHPT1 TMEM205 KAT8 SALL2 TGOLN2 DAZAP2 MOGS FN1 SNRNP27 WTAP ZNF135 GCDH SETMAR C2CD5 PIN1 KAT5 NEIL2 PHYKPL RUSC1 HCFC1R1 RPRD2 ABLIM3 NSD1 C19orf12 POLR1H QKI ULK3 LMNA PDHB PRKD2 SLC25A3 SPIN2B COXFA4L3 ZNF154 MAPK11 KIF18B STON2 LDAF1 CDK17 ACTG1 ZBTB7B MRPL30 XBP1 DUSP18 ZNF248 CMTM4 CCDC88A DKC1 CDC16 GATAD1 HNRNPLL ASTN2 CDIN1 RABL2A ABL2 VAMP4 INVS DNHD1 HS3ST3B1 C11orf24 ATP5F1D R3HCC1 C14orf132 SLC30A7 TRO USP20 ATP2A2 ZNF226 DET1 NXF1 CTPS1 MTF2 NDUFS2 TK2 EFEMP2 STYX LUC7L3 RANBP6 STX10 PER3 POFUT2 SEC14L1 TRIM13 TNFSF13 VPS28 ERCC2 PLCD1 UFM1 GPX8 MCL1 AKAP8L MDK CREBZF TRIM5 TCF3 ELP5 ARHGDIA TTLL3 CIZ1 STX4 CCDC107 METTL5 NIPBL TSLIG2 WDR89 COASY BORCS7 NF2 CRB3 NAP1L1 ZNF621 TRMT112 BIRC3 CCNG1 TOR2A RBM19 IDH3G TSNAXIP1 NFKB2 GOLGA8A ST3GAL1 SERF2 ACBD5 CELF2 RAB24 RANGRF ZNF714 BTBD3 CTNS ARL13B ATXN2L IL17RC ARMCX6 CIART AMT GCH1 PTGES2 PDCD6 EEF1B2 ENG HDAC8 AMACR ACAA1 PHF6 NFATC4 POMGNT1 MRPL35 TP53 BRWD1 LRTOMT GOSR2 ZNRD2 CDK2AP2 RPL17 NISCH THUMPD1 NAPB DCTN1 CPT1B ZCCHC18 RNF103 HOXA1 PSME1 SLC66A1 PPP2R2B SRSF8 MED8 TMED4 ACADVL SLC11A2 FIGNL1 MRPS12 POLR3H MCRIP1 AMBRA1 DYRK1B WRAP53 TULP3 GSTK1 PIGO EFHC1 UXT FOXO4 CCDC125 CCDC28B EGR2 CD59 NGDN ZBTB21 BCKDK VCPKMT NECAB3 SLC5A6 JKAMP SMARCC2 CDCA4 QSOX1 SUMO1 NLRP2 IRX2 NDUFA2 TMEM138 ZNF12 AP1G2 DNAJC4 GLYCTK SAMD8 THAP7 ARFGAP1 EIF6 PRRT2 ATG3 RPRD1A TRIM14 CBS ZFP36L1 FRMD5 TTI2 FPGT SKP1 MIER1 PQBP1 GAA C5orf24 RPL41 URM1 TMEM175 CIRBP PJA1 PSMD11 ZSWIM7 TENT2 NUDT16 NOP14 HES4 KCNC4 HRAS GLG1 TMEM231 ENOSF1 MYBBP1A MICAL2 SRSF2 SNX21 PML SLC41A3 RUFY1 USP39 DDIT3 NT5C3B ARL6IP4 SDK1 CXCL12 TAF1C FAM3A DNAJB12 TMEM106A SLC35F5 PRRC1 CUTA INTS6 NFKBIB TRMT2A TNFRSF10B TSSC4 COCH ITPRIPL2 MTMR11 SCRN2 CD24 EDEM2 FNBP1L RASSF7 ALDH4A1 CIAO2B NDUFB4 HPN HSDL1 TLCD5 GMPPB CCPG1 B9D1 LRSAM1 HSPBP1 AUP1 ORC2 RPL28 PAK6 SRSF1 CDKN1C CLDN19 SHISA5 DLL3 RECQL ARSA H2AJ EARS2 STIL SLC39A7 BCL2L11 NR2C2AP PHF8 AGER SYNM SHROOM4 PSMD13 THEMIS2 ACBD4 TMEM41B NCDN CHPF2 TUBB LARP1B ZNF281 ELOB TMEM9 ID1 N4BP2L1 MFSD11 C14orf93 NOMO2 GMPR2 PPIL2 HUS1 PRSS23 CANT1 UBL7 SLC25A1 REC8 OTUB1 ABHD11 KDM2B JRK DHRS12 SS18L1 ATP5IF1 MRPL52 BSDC1 APH1A ATP5MC3 PDE4D RPL13 BAIAP2 IL32 RND3 PYCR1 MAF PLPPR3 HMGN3 AKR1A1 CYP3A5 BET1L PIP4K2C U2AF1L4 TRMT2B PELP1 NUP43 UBXN1 ULK2 KCNK7 CCNT2 SLC10A3 SLC33A1 DIS3L2 STRADA PCID2 PPCS ARHGAP33 ZNF438 UBE2V1 ZBTB10 SETD4 ZNF282 ZKSCAN1 GPX1 PDK1 C1QTNF6 DERL3 RECQL5 OGG1 METTL17 RABGGTA SRSF10 CDK5RAP3 HLTF NAPA PDCD2 OTUD5 KCTD7 RTL8A C21orf58 CTNNB1 PRX DCAF7 OXLD1 DNPH1 MAP3K12 FLAD1 MRFAP1 ZNF747 TREX1 CIAO2A CDCA8 CD164 EPHB2 ZBTB35 PAQR6 RPL31 ZWINT LAT ELMOD3 MYADM NKIRAS2 OXSM SPNS1 DFFA PTPMT1 TMEM147 CKAP2L MSH2 VAMP1 MED22 ARHGEF4 DELE1 C18orf21 MIEF1 CSTF3 PPP1CC MCM7 PARG TSEN34 BICD2 CLK1 TWF1 RELL2 SF3B1 SMOX CHAC1 SKIL C11orf98 TTC14 MRPS21 BDNF ARFRP1 JRKL ATP6V0B GTPBP3 PRAME DDAH2 CSTPP1 RAI2 AMZ2 UNC119 NGRN NSUN5 FZD6 TRAPPC11 TYMP ATF3 NEK1 TP53I3 RAB29 SPRTN BCAM PLEKHG5 BAD ZNHIT6 IP6K2 HYAL1 SH3GLB2 GALNT16 MED23 VIPAS39 P3H1 THYN1 HNRNPM

Column: 41598_2022_24147_MOESM7_ESM.xlsx-hFK1__hFK3-GeneID; 41598_2022_24147_MOESM7_ESM.xlsx-hFK1__hFK3-geneSymbol
Caption: Supplementary Table S5
Genes (1726): PPP1CA ASB9 EIF2AK2 ICA1 IL15 SLC66A1 DEPDC5 DCTN2 VPS29 CALD1 TMEM71 HSD11B1L TBCA CAMTA2 KCTD15 DYNC1I2 MBIP NOXA1 MRPL52 ELF2 LDAF1 KLHDC9 RAB34 CALCOCO1 KIAA1549 APBB3 ORAI2 ZDHHC14 MT1G PTMA KIAA1958 ZDHHC8 GUCD1 SLC50A1 SPATA20 KCNK7 CCNJ ARHGEF10 PROCA1 KLK8 PPIL2 TP53BP1 SURF4 TMEM134 CRBN DHX35 TOM1 SLC11A2 IL18R1 EXOC7 DAZAP2 RAB40C MRPS2 WARS2 HSD11B1 FKBP1B HIVEP3 POLD2 CARD8 TMEM44 TMEM216 PAN2 VWA1 MOK LCOR LIMA1 ASPH TMEM219 GPRASP2 BCLAF1 MRS2 CEP43 RNF8 CDK5RAP2 CYB5R2 PLSCR3 AZI2 STK40 AIRIM GIGYF2 TMPRSS3 TMEM127 SLC6A9 CDCA3 APH1A CHAMP1 CENPM EPN1 CRTC3 PPP3CB THADA RPL11 PLCG1 KRCC1 CCDC125 CKAP2L SURF6 RINL CIB1 URI1 SAXO6 ZC3H10 CHFR RAB2B FOXP1 BRSK2 NRG3 SDAD1 HAUS8 ANKRD42 MTCH1 PLAGL1 TPT1 ZNF664 ARID1A ZNF3 TMEM108 ATF3 HSD3B7 NEK3 ATL2 SMARCAD1 SYTL1 TBCE SP1 VEGFA HNRNPR ZNF746 SYNCRIP CPSF4 NOS1AP MYH10 SLC49A3 TGFBR3 STAT3 ABCB7 ZNF142 AURKB TAGLN3 MSTO1 CARMIL1 C1RL THAP3 KCNC4 GPX4 RAB4A TCFL5 TAFA3 NDUFB4 ARL4A MED6 ABCE1 RTF2 RNF19B PAM SEMA3B TNNT1 INTS14 RAD23A ANAPC15 GAREM1 MUC1 ZNF268 DERL3 PARD6A PCBP2 CAPRIN2 TMBIM4 CTC1 RRAD USP39 C6orf89 DNAAF19 HERPUD1 RGL3 NCAPG NKAPD1 NCKIPSD WDR46 ST7L CYB561A3 EIF3B SUPT7L NIF3L1 DRC11 CCL20 ARNT HCFC1R1 FAM110A ZNF276 FAM193A PEG3 PITPNM1 MINK1 SLC35H1 TMEM175 ACD NFYC NRF1 DYNLL1 MAPK9 GATA3 FAM135A INCA1 RBM7 ANKRD26 TMX2 TGFA AAMP PPP2R2D ZSCAN18 KDM5C BTN3A1 IL1R1 MAPK8 MED24 NOP16 RANBP1 MTF2 WWC1 HFE ALKBH6 SNRNP70 NR6A1 BANP NDC1 MARCHF10 TJAP1 NFAT5 PCED1A SLC35A2 FCRLB RCAN3 TAF1 DALRD3 BIRC2 PHF10 RPLP0 ALAS1 KIF18B ARHGAP33 AKT3 MAGI3 ZSCAN32 UTP15 GRK6 FMR1 MTFR1L RAP1GAP SMOX CDIPT MYADM DCTN3 KNSTRN TENT2 NOP2 ARRB2 KIF17 TUT4 NUDT13 TMCO6 FGFR2 PTK7 CDK5RAP1 APOL3 NDOR1 ABI2 FSAF1 HCN3 CSNK1G3 TCEAL4 AMT PPP1R3F LTBP1 EIF4A1 BAG6 MATN2 AMOTL2 FBXO7 TMEM132A U2AF1L4 MACROH2A1 SLC12A6 TRIM2 CNN2 RNH1 RBM39 PPP1R10 PIK3R2 RARB MIF4GD LMNA DDX39B AP4E1 MSANTD2 STIL PSMB6 XRN1 PTBP1 PGF CLK2 ENC1 TRAPPC3 CDK20 AP2A2 TRMT10A LAMP2 DNAJC4 CDKN1C PHF19 POGLUT1 IL16 IFNAR2 NFKB2 EFTUD2 TAF1C PNPLA8 PSMD2 GTF2I RABL6 PRICKLE1 GSTT1 NDUFA5 COPA BTN2A1 RNF43 FDXR ABHD11 TMEM91 CELF2 HMGB3 HSF4 BMP1 NFATC2 PEX10 SLTM RASSF8 DCAF5 RBMX PNPLA6 KANSL3 TGFBRAP1 SMOC1 FAM149A PSMC3IP PFN2 TSC2 COA8 MCM8 HPS1 AKTIP ZFAND6 STX5 TRIP10 PSMG1 TLCD5 NHERF2 URGCP REV1 HYAL3 SZRD1 CTNNAL1 LRCH4 EPB41L3 GLIPR2 SENP1 OSR2 MAPK10 FOXP4 HIPK2 ZNF562 SLC26A6 ARHGAP5 CASP9 ZNF444 CD164 SLIRP PHF23 ATF7IP DBI DNLZ POLM SON GYG2 NOL8 TMEM130 TRIM5 ZWILCH CYB561D2 TFPI2 AIFM2 SORBS2 CDC25B GLT8D1 PER3 COBLL1 FAM161A RIC8A TRPT1 SUN1 C1orf54 DMXL1 RTN3 STUB1 REX1BD COX11 ZNF347 ZNF419 RMC1 ENTPD2 SCNM1 ZNF286A PACSIN3 THBS3 DYRK4 ZNF493 ZMYND8 ADAT1 CHURC1 MXRA8 WDR45 TMEM107 CNBP GGA3 GLRX DOCK7 EWSR1 HNF1B SPARC GEMIN5 GPR176 NR2C1 ILF2 APRT CD40 LYPLA1 MED8 RWDD4 NFKBIB EDA MRPS34 E2F6 TNS1 CNKSR1 NCOA7 SPIN2B ATXN7L3 TENT4A MEIS2 APPL2 BABAM1 EDF1 PRPF4 WDR76 ZNF185 MVP CCDC138 PSEN2 HPS4 AP1M2 PTPRU DCAF4 CXCL1 POC1B-GALNT4 FAM217B RXRB P2RY6 MGST1 PSPC1 FASTKD3 TSPOAP1 GCAT METTL9 RPP21 TMPPE ZNF512 DDX54 GOLGB1 COPS2 CLINT1 PPP1R21 ZNF557 EIF2B4 SEZ6L2 PRKAG1 SRSF10 XRCC3 DOP1A GLMP WDR48 FAM234A HOMER2 HSP90AB1 SEC14L1 URM1 CWF19L1 SREK1 DGKH HAUS7 KRABD3 AGER GBF1 GMPR2 SLC25A27 MOSPD3 STRN4 PPP1R12C STK38 PDLIM5 ACADM FUS ANKHD1 OSBP2 ZFP64 TSLIG1 CCDC68 ARMC9 CARS1 CNIH4 NPHP1 MIEF2 ARMCX5 TEX10 NCOR1 SEC23B SLC19A1 TLE2 DDX11 TMPRSS4 PGS1 FIGNL1 DNAJC10 BEND5 STEAP1B NOLC1 ODF2 APOL1 STRA6 PRKACB TBC1D2B DUS4L RPL17 TCTN2 DMAP1 PJA1 ZMYM1 ACHE MECOM HROB ZNF281 ZSWIM8 FCHO1 KLC2 BTN2A2 SPTLC1 MRPL55 MRPL42 DRC4 DNA2 LYSMD3 NPTN ETNK2 AHCYL2 BAZ2B UPP1 HAVCR1 CORO7 PMF1-BGLAP BEND7 AKAP13 POMGNT1 NUDT2 TIAL1 MORF4L2 SAP30L EIF6 ACSL4 ZNF33A ELP2 FAM111A SSR1 FLII GTF2IRD1 ZBTB8A EEF1B2 TRO SRP19 TATDN3 COMMD4 ZEB1 MPPE1 RPL18 EDN1 ST13 PLIN3 DTNBP1 CIZ1 SMAD7 SYAP1 TMEM231 RFXANK RPL15 SAFB SYVN1 CAMSAP2 DDX3X SLC38A6 DTX3 AP2S1 RALGDS BRMS1 COPS7B CHCHD7 PHRF1 ALKBH2 TSC1 MTRF1L GNG2 ZGPAT PLEKHN1 CPT1C AGTPBP1 TUBGCP3 DNAAF3 ITPK1 MITF PPP6R2 DMTF1 GPRASP3 FHIT TTLL3 SH3D19 LPIN3 TMEM59 RAB5A ACSF3 ZFAND5 MYBL1 TANC1 PAX8 SEC22C NAPB ALPK1 DYNC2LI1 DEF8 ALG13 STAU1 STX4 KLHDC4 KANK2 FST SMPDL3B GBA1 XRCC6 BCOR C21orf58 GATAD2A PRPF40B BCL2L12 ARID3B ZNF559 ARPC3 ARMCX2 PTOV1 DTYMK NREP AFDN STOML1 UBXN1 TCOF1 SMC4 GMIP SPATA33 JOSD2 LACTB SCARF1 SLC25A44 SORBS1 RFC5 PUF60 SLC29A4 ASNS VEZT ECI2 OS9 TCF4 SLC25A13 TDRD3 PALS1 SUN2 ZNF226 CREBRF TSNARE1 PSMB3 TPM3 GNAS KMT5B MAP2K7 ZNF124 QKI ANAPC5 THRA CNMD WDR62 DHDDS ARHGEF26 SRPK1 ACIN1 SETDB1 SIK3 PAQR4 CDK13 UBE2D3 CUX1 ATP5IF1 TNPO2 ARTN CIART KLHL8 RPS6KA4 GPR137 GMEB1 RBBP4 MECR MLST8 CLCC1 PRDM15 ZYX RNF212 PDCD6IP SLC35B2 KYAT1 SCRN3 ZMYND11 SCYL1 FUBP1 SCML1 SGO2 RABL2B MTERF2 CCNI2 LONRF3 DPP3 SH3BP5 FBXL5 CUTA HSPG2 CEP20 PBK MAPKAPK2 WNK1 TBC1D32 SKAP1 MED15 VTCN1 C15orf40 ZFYVE27 MVK KCNMA1 TGFBR1 KRT80 MARK3 SLC29A2 IDH3B ZMAT3 RPS3 ZC4H2 TRMU ATXN2L RFC1 HDAC5 BRD7 APOBEC3B NIPSNAP3B GPNMB COX15 SYNE2 SFI1 FARP2 PICALM RPL10 CD4 TRMT2B RHOT1 RASAL2 TENT4B YY1AP1 SORT1 BRD1 TCAIM SEH1L ZNF773 TLK2 EFEMP2 CABYR BCKDHA MEF2C VCF1 RNMT GSTT2 MIB2 CREM NCOA1 ZNF274 PIERCE1 SCAF4 SLC43A3 RASAL1 ZNF160 ARRDC2 SERPINB1 IKZF5 POLDIP2 GBGT1 MAP4K4 ZNF454 TMEM218 HARS2 STARD13 ANKRD54 MICB ZNHIT3 DMXL2 ZNF30 SEC24B PXK DLG1 CCDC107 GARIN5A KIAA1217 ZCCHC10 SHC1 SRSF11 TROAP IFI27L1 IDS MAGED4 PHYKPL SRA1 PDE6B ELMO2 SETD4 MAGIX SLC25A10 TMEM131L TGIF1 HOXD8 WDR47 PCMTD2 ADGRG1 B3GAT3 AUP1 FAM219A NDUFAF5 ARFRP1 MTA3 TRIM26 PPME1 IGF1R BIRC7 SMARCA4 RPL32 HDDC3 PAPOLA METTL26 CD58 BEX3 TTK TBC1D1 RTEL1 DHPS R3HDM1 MFAP2 METTL15 C2CD2L ANKRD11 OGG1 PHF1 PSENEN NUBP2 CCNQ ATG16L1 ZFAND1 RSRC2 NSMCE4A EIF4ENIF1 TBC1D16 PLPPR2 DCTN5 REXO4 UCK1 SLC35B1 IFFO1 TOP6BL TMEM25 UBE2V1 PEX11B ACY1 GLYCTK NAA50 SIGMAR1 ZNF587 OSBPL2 HDGFL2 ARMC7 TMEM14C ALG10B PGAP2 UBOX5 EIF4G3 SERF2 SERINC5 IP6K2 DPH5 AP3S2 ZC3H14 SMPD1 PSMC4 ATP11A CMTM3 MYLK PXN GLS2 CSF1 TPD52 SEPTIN6 CDC7 PLEKHB2 IBTK GOLGA7 IFIT1 ZNF430 SEMA6D SURF2 ST6GALNAC6 RNF40 DCLRE1C DLG4 MARK2 OAZ2 SLC44A3 SRGAP2 TMEM128 FAM89B ZNF83 STAP2 AMZ2 PSMA3 AKAP8L PRNP LMBR1L IDH3G BLOC1S2 PES1 IFITM3 SIPA1L1 SLC25A36 RELA SYNRG BACC1 SLC6A8 MGRN1 SLC22A17 BOC AFF1 PPP1R9A TUBB6 TM2D2 IST1 PAF1 DLST ZNF707 WDTC1 CCDC51 PPP2R5E WDR4 SKP2 PRSS23 DNM1 B4GALT3 CAST PGBD2 PDE4DIP IMMT GPANK1 FAM133B NCOR2 VAMP4 ZNF747 PARP3 EVC TPGS2 MGAT4A TTC39A POGZ RPS6KB1 LETM2 PABIR2 DGKZ ZIM2 ACBD5 EIF4G1 APTX CKAP2 ARFGAP1 MAN1B1 CIAPIN1 CEP170 ATP8B3 SNRPB VDAC1 TMCO1 DOCK1 DMPK CLASP2 ZNF302 G3BP1 ATAD3A SECISBP2 NCAPH CENATAC TRMT112 CDC25C TRIM17 MTA1 COL6A2 PRELID1 OPTN COG2 SDCBP FLYWCH1 CSTPP1 SLC25A46 SLC34A2 PGAM5 HMG20A MELK ZNF169 CTNNB1 MBNL3 PIP5K1A EXOSC2 PQBP1 CBR1 SERPINA1 SLC4A3 MRPL58 RAP1GDS1 ZNF771 TUG1 ZNF764 PCYT2 KIAA1191 ICE2 RIOX2 RC3H1 EPC1 TTC23 TMEM171 RBFOX2 SNX1 ESYT1 ARAF FLT3LG PTGES2 ADAM15 NDFIP2 CASP7 ZFP90 DACT1 PRR13 SERBP1 STARD3 ZNF18 ZNF7 PSME3 LAT C14orf93 ZNF140 MET PROM2 MAP4K2 ADPGK NMB ULK3 PASK BTN3A2 KCNJ15 PAX2 COMMD7 SEPTIN8 NRGN APOO AGFG1 THEMIS2 PPP4C KANSL1 ABTB1 DAXX ZNF780A PDIA5 SBNO1 XRCC4 POLR1B MPDU1 HDAC9 TCF12 CCDC88A GAS2L1 PON2 E2F3 RANGRF PPM1B IL17RE NOX4 TFE3 RCE1 SLC16A4 SEC16A TRIM22 HMMR PHPT1 CDV3 PKD1 IRX5 GUCY1B1 CD63 KIF20B FAM120A INO80E MYNN CBLL1 EEF1D NAT9 FBXO21 SHPRH MMS19 CENPE PRKAG2 SYTL2 MAGI1 TASOR HAUS6 GPATCH4 UBR5 CASK DCAKD AIG1 COX18 SYDE1 ELOC USP16 MAP3K13 SPOCD1 SYBU EDA2R BMAL1 FKBP8 DCLK2 MSLN TP53 NPL TMEM139 SCG5 MBD1 INTS7 CFAP410 BRF1 IDNK RALGAPB SLC29A1 ZNF213 ZNF138 USP19 ARHGEF40 ZNF280D ZNF568 ZNF20 STK36 C12orf57 CEP97 DYRK1A IFT20 NUSAP1 JADE2 C11orf68 CEP170B IPO4 TNK1 RBIS DHX36 BAHD1 LY6E HDHD3 MRPL11 ZNF638 WDR13 NDUFB9 MAP7 CTF1 ABHD14B TMCC1 GCH1 NAXD CLDND1 TXNDC16 CTSC CDK10 PRR4 ABLIM3 EIF3C P2RX5 RICTOR PPRC1 BABAM2 PIGC ARL6IP4 FAM228B CD83 SEC13 RNF216 MTHFD1L NDUFC2 EFNA4 PRXL2B POLR3F RBBP5 NPHP4 EPHB6 CYB561D1 FN1 CDK12 DERL2 GHDC DENND10 CCPG1 BTN3A3 POLH ZFP91 BUB1 TECR TLE5 MAP7D1 BSCL2 STEAP2 JADE1 TYSND1 ICOSLG TRAF3IP2 TCEAL9 SULF2 HNRNPK SHMT2 TMC4 ZNF135 CCL28 SLC39A9 C12orf43 WASHC3 PDCD4 ZNF384 PEX16 JKAMP PRUNE2 SOAT1 ZNF143 MIEF1 TNIP1 ZBTB37 EPHB2 NRXN3 ELP4 CCDC74A GLYR1 VPS45 TRA2A LGALS9 WRNIP1 PMPCA LARP4 MPZL3 ZNF197 BKGD EME1 CCDC18 ZNF177 ZFAND2B COBL CHTOP VAMP1 PAIP2 CHRDL1 LAMTOR3 EIF2AK1 NDRG4 GSN SH3GL3 GTPBP3 RMDN1 SETMAR ATP6V0A1 TICRR FPGS NCAPG2 ZNF630 SCARF2 POFUT4 BRD9 WDR20 FAT4 ZBTB35 NT5C ENY2 FDPS OSBPL8 PTPRK TTC13 SHFL RBM26 C2CD5 CHD1L PKMYT1 CBX6 TLE4 SMC2 UCHL5 LDLR ZNF559-ZNF177 DMTN HSD17B7 TCF7L2 HECTD2 MYRF IRF3 E2F5 BUB3 PGBD1 DNM2 ZNF227 ANKFY1 ATG5 CEP70 NCOA3 TUBGCP4 CUL4A TOX3 ANKS3 SUPT20H ARPC1A IL4R DDIT3 PLEKHH3 TCF7 SUPT5H OLFML3 ARMC8 GON4L TUBB CEACAM19 HMGA2 RPL28 EPB41 CCDC181 SCUBE3 LIG1 ALS2CL VBP1 GPS1 AZIN2 ZNF133 ZDHHC6 VEGFB NCAPH2 CENPW AGRN POLR3E PSME1 ZNF662 RUSC1 BIVM ODF2L CDC27 PRRC2A KLF10 CFLAR C7orf25 PRXL2A GNG10 TBC1D10A SLC12A9 ATF2 SNX17 PPIE IRF5 ATXN7L1 NDUFB8 APBB2 VPS28 PCDH19 INTS8 TM9SF1 UFM1 MSH5 MARF1 FPGT MASTL GSPT1 REPS1 FAM222B ZNF200 EXTL2 CALHM2 PEX5 ORC3 TUBGCP2 CBS RCHY1 HIGD1A CERS2 CNTN4 FOXM1 VPS72 SMUG1 ZNF382 SLC9A8 RGN ABI1 UROD CSTF2 UMAD1 NSFL1C POLDIP3 TYMP CSNK2B RNF111 PEX11A ADAR LYPLAL1 PARD3 USP33 KBTBD4 FBXO44 ORC1 GLB1L IFT22 THRB SLC39A13 CYP3A5 SF1 TIMM9 ZNF410 IGF2BP2 VPS54 FOSL1 ZFP14 ING4 MIER3 NUDT4 TRPC4AP ENTREP3 SGSM3 MEIS3 AP4B1 AP1G2 ATG4D NFE2L2 TBC1D2 FAM24B ARFIP2 ECSIT EML3 PRSS21 BCL11B CDH16 SDF4 CTDSP1 MAD1L1 MGAT5B STAG3 IL32 ZNF518A FKBP7 TRPM7 IRAK1 FGF1 ARHGEF2 ARMCX4 SNRPD1 SRRT SPHK2 PTGS1 DDR1 SEPTIN5 PTBP2 RBM12 RFC2 HCST NET1 PDHA1 ZNF43 NRP1 AFTPH MED11 ILF3 MYEOV PFDN6 POC1A NME4 SCP2 ZNF205 TRIM32 GGT1 FUT3 RNF121 PDLIM7 SLC25A17 TPD52L2 PPP6R3 DDX49 PCNX1 RALGPS1 WHRN TRIP12 IKBKB DYNLT1 ZNF195 CCNA1 GPBP1 SERPINE2 C8orf58 PSRC1 LTB4R2 TRIQK ZNF555 TFCP2 PMEL ZMIZ2 ZNF433 ARMCX3 OLFML2B TFDP2 PPP4R1 CKLF PEX19 ZNF23 HLA-DPA1 ILK TGOLN2 HINFP CYP39A1 INPP5J ITFG1 ZNF317 ESRRA C4orf46 ZNF577 CIRBP MTHFSD MEPCE ALDH6A1 UXS1 CCDC92 CLASP1 OGFOD2 PMS2 MAN2B1 EIF1AD ANK1 MSH6 PATZ1 ZNF181 HAX1 MFF BRCC3 LIN54 GCDH CAPNS1 DGCR2 FNBP1L ZBED5 IFT122 TRAPPC13 TSACC MINDY2 FASTKD4 EMSY RBMS3 DYRK1B EPB41L1 RIC3 MUTYH BAX NDUFC1 FERRY3 SLC44A1 SMURF1 MINDY1 CD101 ANLN ZNF189 EYA1 NFRKB NDUFA2 BSDC1 BRCA1 PKP4 STXBP2 TRMT10B ALG9 PRIMPOL MICA FBXO17 HMGN3 FTSJ1 MKNK2 NECTIN3 PTPN6 RASGEF1B POU2F2 CHD4 LIMCH1 REEP2 SLC2A11 VRK2 MYL6B RPS24 LY6K ITGA2 CCDC74B TKT ISG20 ELAC2 FUOM TNFSF13 RHBDF2 SS18L1 TSC22D4 SLC25A39 SELENBP1 AIF1L ZNF33B RASGRP3 API5 ZDHHC4 PRKCQ STIP1 CDADC1 ZDHHC16 MCM10 MAN2C1 MED21 ELF1 NFKB1 PIGT DYNLRB1 NSUN5 PDXDC1 UBAP2L MIER1 MYO15B UBE2A TCF19 TCTN1 TMED7-TICAM2 PHF6 EMC1 EI24 ZNF607 ARHGDIA POLD1 RYK ZFYVE1 NKIRAS2 STAT2 CANT1 MIGA1 STRBP ZBTB17 TMEM53 MFSD1 PHF21A PHF20L1 BACE1 PDGFD MANEAL ZNF714 ATXN3 SLC25A29 DESI2 TMEM156 ISOC2 CELF1 GORASP1 CCHCR1 ASRGL1 OGT PRKCSH MLLT10 ZNF473 MARK1 AP1B1 PCID2 LSR ZNF250 PAAF1 POLR2H ZCWPW1 ZNF700 ZDHHC20 PSG5 SCOC GPX8 ODC1 CLTA DIP2A OAZ1 DERL1 ANP32E ROBO1 MAEA NME7 C21orf91 DBNL BRD8 ACBD4 PORCN
